Source: Rummagene, which extracts columns of genes from supplementary tables. Genes are given as human symbols even where the study used another organism, and not in the table's order.

Genes (13): ARL4C, ATG16L1, CADM1, CSTB, KIRREL1, NHLH1, NOX4, NTRK1, OOSP1, OR10J5, SLCO1B3, TRPM6, WDR1
Column: 41467_2021_Article_21381.nxml--Unnamed_14
Caption: level (P < 0.05/20). Meta-analysis of discovery and replication results are shown in Table **3**  Novel and Qatari-predominant association signals discovered form GWAS meta-analysis of QGPCSTBLINC01070ARL4CNHLH1KIRRELNTRK1NOX4TRPM6ATG16L1SLCO1B3CADM1WDR1OOSP1OR10J5

Genes (138): ABO, ACKR1, ADAMTS13, ADAMTSL2, AIM2, ALPL, ANO5, APOA4, APOA5, APOB, APOC3, APOE, ARHGEF3, ARL4C, ATP11A, AXIN1, C1orf167, CABLES1, CADM3, CAPN15, CASR, CD163L1, CD1A, CD226, CD9, CELSR1, CELSR2, CETP, CLCN6, CLNK, CLYBL, CNOT9, COPZ1, CRP, CSTB, CUBN, DPEP1, DUSP23, EDEM2, ETV6, F10, F11, F12, F5, F7, FAM234A, FCER1A, FCRL6, FGB, FGFR4, FGG, FTO, FUT2, GCKR, GCSAML, GDAP1, GGT1, GPLD1, GRIK4, GRK6, GRTP1, HBZ, HNF1A, HRG, IFI16, JMJD1C, KIRREL1, KLKB1, KNG1, LDLR, LILRB5, LIPC, LMAN2, LPL, LPP, MAU2, MCF2L, MLXIPL, MROH2A, MRPL28, MTHFR, MUC1, NBPF3, NHLH1, NMU, NOX4, NPPB, NPRL3, NSD1, NTRK1, OBP2B, OR10J5, ORAI1, PCID2, PDE3A, POC1B, PROZ, PYHIN1, RAB6B, RAP1GAP, REEP3, REXO4, RHBDF1, SAMM50, SEC61B, SERHL2, SIK3, SLAMF8, SLC22A3, SLC22A4, SLC2A9, SLC34A1, SLCO1B1, SMARCA4, SPTA1, SRPRB, ST3GAL3, TAGLN2, TAOK1, TBX3, TCN1, TCN2, TF, THOP1, TMEFF2, TMEM120B, TMPRSS6, TOPBP1, TPM4, TRDMT1, TRPM6, TRPM8, UGT1A1, UGT1A10, UGT1A4, UGT1A8, USP40, ZNF254
Column: 41467_2021_21381_MOESM5_ESM.xlsx-Supplementary_Data_3-Unnamed_10
Caption: shows a Manhattan plot comprising association data for all 45 studied traits. We identified **3**  Supplementary Data 3

Genes (347): A4GALT, ABCA1, ABCA7, ABCB11, ABCB4, ABCC4, ABCG2, ABO, ACADS, ACTL6B, ACTN1, ACTRT3, AFF1, AFF3, AKAP6, AKNA, ALPL, ANGPTL8, ANKDD1B, ANO5, APOA5, APOE, APOH, ARHGEF3, ARK2N, ARL2BP, ATM, ATP4A, ATR, ATXN1, ATXN2, AUH, B4GALNT3, B4GALT1, BACH1, BAK1, BCAS1, BCAS3, BCL2, BET1L, BICC1, BIN1, BMP2K, BRF1, BTBD7, BTNL2, BTRC, C11orf65, CABLES1, CACNA1C, CAND2, CBL, CC2D2A, CCDC12, CCND3, CCT3, CD276, CDK6, CDKAL1, CELSR2, CEMIP, CEP83, CHAF1B, CHD7, CIMAP1B, CLASP1, CMIP, CNNM1, CPN1, CPS1, CREB5, CSF1, CSF3R, CUX2, CYFIP2, CYP19A1, CYP3A5, DAB2, DACH1, DARS1, DGKD, DGKH, DLG5, DNM3, DOCK7, DOK7, DOT1L, DPEP2, EFHD1, EGF, EHBP1, EML6, ETV7, EXOC3L4, EXOC6, F11, F12, F2, F5, F7, FABP6, FADS1, FADS2, FBXO22, FBXO7, FCGR2B, FCHSD2, FCRLB, FECH, FGG, FRYL, FSIP1, GAB2, GADD45A, GALNT2, GCKR, GGT1, GMPR, GNG2, GOT2, GPLD1, GPR180, GPSM1, GRINA, GYPA, HBEGF, HDGFL2, HFE, HGFAC, HLA-C, HLA-DRA, HMGCR, HNF1A, HNF4G, HORMAD2, HPN, HS1BP3, IGF1R, IKZF1, IQGAP3, ITGA1, ITPR1, JAZF1, JMJD1C, KANSL1, KAT2B, KAT7, KCNK3, KCTD20, KDM1A, KLHL27, KNG1, LDLR, LILRB5, LIN54, LIPC, LIPG, LMTK2, LPL, LRP2, LSP1, LYN, MARCHF8, MAST1, MED1, MET, MLIP, MLXIPL, MRPL42, MRTFA, MTARC1, MTDH, MUC1, MXI1, MYL2, MYNN, MYO9B, MYPN, MYRF, NCOA2, NDFIP1, NEB, NFAT5, NFATC1, NID2, NINJ2, NMB, NOTCH4, NPEPPS, NR1H3, NR1H4, NREP, NRXN2, NUP210L, NUP93, ODF4, OIT3, PANX1, PAQR5, PARP1, PCCB, PCSK9, PDILT, PEAR1, PEPD, PGGHG, PHF19, PHLDB1, PHTF2, PIK3AP1, PIK3CA, PIK3R3, PKN3, PLCL2, PLXDC2, PNPLA3, POLR2B, POPDC1, PPARG, PPP1R21, PPP4C, PRKCE, PROCR, PROX1, PRRC2C, PSORS1C1, PTPN3, PTPN6, PTTG1IP, PXN, RAB8A, RBKS, RBMS2, RBPMS, RCL1, REEP3, RGL1, RGS12, RPH3A, RPS10-NUDT3, RPS11, RRAGD, RRM1, RRM2B, S1PR4, SAMD4A, SBF2, SBNO2, SCARB1, SCD5, SERPINA5, SERPINF2, SHLD2, SHROOM3, SIM1, SLC12A7, SLC14A1, SLC16A6, SLC17A1, SLC20A2, SLC22A2, SLC26A4, SLC2A9, SLC34A1, SLC35D2, SLC44A2, SLC4A10, SLC67A1, SLC6A9, SLC7A9, SLCO1B3, SMAD7, SMG5, SNX13, SOX5, SOX6, SP1, SPTA1, SRPRB, ST3GAL4, STIM1, STRN, STXBP6, SUFU, SUMO2, SWAP70, SYN2, SYNJ2, TBC1D16, TBC1D4, TBL2, TBX2, TBX6, TERT, TF, TFCP2L1, TFEB, TFR2, TFRC, THPO, THRB, TIMD4, TINF2, TM4SF4, TM6SF2, TMC6, TMED5, TMPRSS6, TNFAIP1, TNFRSF11A, TNFRSF11B, TNFRSF13B, TNFSF13, TNPO1, TOP6BL, TPM3, TRAF3, TRIM5, TRIM58, TRPS1, TRPV4, TSPAN9, TUBB1, TYMP, UBAP1, UBE2L3, UGT2B10, USP34, VMP1, VSIR, WBP1L, WDR72, WNT2B, XPO7, YDJC, ZBTB38, ZDHHC19, ZEB2, ZFAND4, ZFPM1, ZFPM2, ZHX3, ZNF318, ZNF827, ZNF839, ZPR1, ZSWIM6
Column: 41467_2021_21381_MOESM6_ESM.xlsx-Supplementary_Data_4-Unnamed_6
Caption: GWAS of 58 clinically-relevant traits in study participants of East Asian descent. Of the **4**  Supplementary Data 4

Paper: PMC7902658
